Paper: PMC3841051
Gene lists read by software from the paper's tables and supplementary files (Rummagene). Names were converted to human gene symbols, whatever the organism studied; row order is not kept.

Column: phy20001-e00120.nxml--Gene_name
Caption: rainbow trout had six differentially expressed transcripts belonging to the glycolysis metabolic pathway (Table **3**)  Differentially expressed genes involved in glucose metabolism citric acid cycle, oxidative phosphorylation and pentose phosphate pathwayPGMPFKPKGAPDHENOPDHALDHADHCSACLYcitFSDHLSCACONDHUCRICOXATPaseGNDPGDHPRPS
Genes (5): LIPG, ACAA2, HADHB, EHHADH, GAPDH

Column: phy20001-e00120.nxml--Gene_symbol
Genes (11): ACLY, MSMB, GAPDH, DNAH8, AVP, ARHGEF1, KLK15, GLIS3, CS, A4GALT, PDP1
